Paper: PMC8712737
Source: Rummagene, which extracts columns of genes from supplementary tables. Genes are given as human symbols even where the study used another organism, and not in the table's order.

Column: Table4.XLSX-Sheet1-GeneName
Caption: Click here for additional data file
Genes (63): MYC, STAT1, IL1R1, STAT6, CCL22, ITGB1, FGF2, CCL18, SOCS1, IL18R1, TUG1, ZEB1, JAK2, IL33, ALOX5, IL1B, IL17RA, CCL26, ICAM1, STAT3, CXCL10, HIF1A, CCL5, IL10, CXCL8, CXCR4, MMP9, FOXO1, RORC, IL13RA1, GATA3, CCL2, IRF4, BCL2, FCER2, TGFB1, AKT1, ORMDL3, SOCS3, MMP1, JAK3, IL1A, VCAM1, TYK2, IFNG, JUNB, IL6, IL13, CCL11, IL17RB, MMP2, CDKN1A, TNF, JAK1, IL16, TLR4, PTGS2, CCND1, VEGFA, SPHK1, PIK3R1, TLR3, IL2
